Paper: PMC7419499
Source: Rummagene, which extracts columns of genes from supplementary tables. Genes are given as human symbols even where the study used another organism, and not in the table's order.

Column: 41598_2020_70527_MOESM1_ESM.xlsx-Lori-Bakhtiari-Unnamed_7
Caption: breeds showed 2,774 and 10,470 breed-specific SNPs in Lori-Bakhtiari and Zel, respectively (Supplementary File **S1**)  Supplementary file1
Genes (1246): PGM1, INSIG1, TOR1A, ANKRD29, LAMC2, PNRC1, LY6G5C, MYO5A, THRSP, SLC49A3, INO80E, MRM1, DNAJB12, FYCO1, GTF3C3, UBXN2B, ZBTB40, SORBS1, PFKFB4, FOXRED1, LIMS2, MON1B, TPM1, ALKBH7, RBM48, USP19, S100A5, F2RL3, MRPS27, PTGER4, GLB1, URB1, ANKRD11, ST7, SLC24A3, MYD88, TBCK, ACO2, MITD1, FIBP, GLRX5, PTPN11, BRWD1, SPOPL, EVL, PAPLN, NSMCE2, NID1, ADARB1, SLC35A1, PPARD, ANKRD46, TMCO4, MRPL28, UACA, POP4, MYCT1, GAREM1, ANAPC7, HEYL, HIF3A, PRR3, SNRK, ZNHIT6, KLHL38, GRB10, CAVIN2, TICRR, SIRAL1, OLFML1, TRIM25, CDK19, KLF6, NUDCD1, ILKAP, WDR33, TMEM171, USP39, APOE, AGA, PRAM1, BCL2L2-PABPN1, FBXO25, ACADS, PGPEP1, COMMD5, SYAP1, RB1CC1, SIGLEC1, WASL, SERPING1, GPX2, PSPN, MAD2L2, EP300, TULP2, SPRYD3, MED25, SAMD4B, SHISAL2B, BCL2L13, CYP39A1, IL33, ATP13A1, GNAL, OXSM, ZNF24, CALM3, CDS2, FRMD8, TTC23, UTP4, ADAMTS10, NPR3, KANSL3, PAFAH1B3, EXT2, UBE3C, PM20D1, FAM219B, PLIN1, RAD52, CARM1, COIL, ABHD12B, BLCAP, PPRC1, CWC27, KLHL31, ABHD17B, ASAP3, RREB1, C8orf33, SLC15A4, TRAPPC3, FGL2, UBLCP1, CRACD, AKT3, RCAN1, ZNF296, APOBEC3F, DNALI1, TFAM, SEPTIN9, HSD17B10, GPR153, RSPO3, ITGB7, STC1, TSPAN11, TTF2, COPG1, EXOSC1, TMEM9B, MTFR1, SART1, ALPK3, ACVR1B, CD302, CILP, TPR, MTHFSD, NUDT9, DYSF, CCDC93, SENP6, DDR1, PPIL4, KLKB1, POSTN, UTP3, HNRNPAB, ZFAND3, MMP28, MAPKAPK2, NT5C2, PHKG2, RNF114, MIGA2, RAMP3, KCTD12, SGPL1, USP4, TBPL1, BOLA1, NEK3, OSTC, HMGCL, MTMR14, LTBP2, IK, DNTTIP2, MRTFA, HNRNPDL, ECHDC3, RPL28, CFAP100, WDR82, TRPM2, AP5B1, CLIC4, WARS2, DLX1, SMAD1, ABCF3, ZNF202, MARCHF2, CLDN10, STARD7, UBOX5, NUP214, RASGEF1B, VSTM4, BCHE, NMI, AP3M2, AK2, BAZ1B, MAN2A2, CAPRIN1, ZNF7, PRDM15, ST13, ERN1, ZC3H12A, PUS1, FANCE, TNPO1, ZZEF1, UBXN6, EVI5L, TMEM165, ZNF106, AGFG1, HNRNPH1, HMOX2, SPATA6L, CACNG3, SPTLC1, HELZ, RCBTB2, ATP2A2, RIMS3, KLF11, STX10, EIF1AD, SFT2D3, HDAC6, MYO1E, LIMK2, TAF3, VMP1, ITPK1, GNAI1, OPTN, MSMO1, PPP2R5D, IKBKE, ROPN1L, FAM20A, GFOD2, PIGC, CEBPG, TRAK1, AKAP6, USP9X, SNRNP200, NBN, CMTM6, PITPNB, RPTOR, RIPK2, CHTOP, OGA, ATF4, ACHE, EPHB6, DTX1, LDB1, MYO1G, SMC6, TK2, CDK5RAP2, IPO4, KATNIP, COPE, FAM219A, CADM1, ALG5, WBP4, MYOM1, GOLPH3, WSB2, AKAP12, VWA1, DDX54, PARP2, TOP3A, TRIM45, NANS, DDOST, CD14, DGKZ, PICK1, NEIL2, CKMT2, ZFP36L1, CAMK1, BDH2, ASCC1, LITAF, TMEM178A, ABCG1, MFHAS1, YAP1, TGFBR2, ZNF76, STAT5B, HK1, PBXIP1, ZNF574, SCP2, CMYA5, ZDHHC5, ANKRD39, VPS45, KIFBP, NBL1, PPP1R15B, AKAP8, POLDIP3, NAT9, CPE, CTTNBP2NL, AATF, FIGNL1, HPS4, RBM33, WDR73, CARMIL1, POLG2, MTURN, ZC3H3, COL15A1, CCDC92, LPCAT3, METTL22, TAF6L, FN1, C5orf15, LGMN, DCAF5, CHCHD1, PTPRCAP, FZD9, INTS10, GJB5, TUBGCP3, ZDHHC14, ALDH1L1, CBX7, PKNOX1, TRAPPC12, RAB2B, NDUFAF3, HMGA1, SDHC, CLSTN1, ANGEL1, ZCCHC4, GGA2, WIPI2, AURKA, GDF15, RFC2, ADK, HACL1, SFXN3, CYBRD1, CCN5, GPS1, PSMG3, MAP1B, PSMB4, RSAD1, EIF2S2, C1orf52, PRCP, CDC5L, NISCH, SNRNP70, RAPSN, ELOVL5, ANO6, FBH1, DYNC1H1, CMAS, UBQLN4, GRAMD1A, BROX, PKIG, FXR1, SSUH2, STX7, PHLDA1, GPD2, MLEC, TMC6, ZYX, WDR91, HEXA, SEC14L3, AMOTL2, CAPNS1, AMPD2, CCL24, HDAC11, BLMH, UBE2G2, INO80, KCNE3, METTL5, PSMB10, LSM14A, S100A1, SGSM3, FLNB, CISD2, BMP6, IFI30, PUDP, TMEM248, PDZD2, HAGH, MAP2K5, TMEM38B, SNAPC4, TSLIG3C, MAP3K6, ADIPOQ, COL4A2, PNOC, JPT2, PHLDB3, GPATCH4, DBI, IL6R, METAP1D, RAPGEF3, TRA2A, ITIH5, PEPD, CLP1, DNAJB6, RBM43, CSNK1D, MDC1, MFN2, B4GALT7, SF3A3, MOB3B, DOK5, ZNF189, CD5, FBF1, RPL18A, ADNP, TBC1D2, POLR2B, KIAA1958, ACER2, COL12A1, ZDHHC2, ELOA, ANKRD33B, NUS1, GPAM, TTI1, DCP1B, SEPHS1, GRAMD1C, MGP, PRSS12, PLSCR1, CCDC183, PHKB, ENTR1, RNF121, LMNA, FAH, RABGEF1, BRI3BP, TSHZ1, NFIA, ZBTB33, NIPAL3, MYO10, HADH, NRP1, DHRS12, AMACR, EXOSC9, RAE1, RHOBTB1, OGG1, NLE1, TAOK1, TNPO2, CCNL2, RASSF4, RAD17, GALC, ATG16L1, PDCD11, MAP9, ZNHIT3, EBF2, SNAP47, ULK1, KIF1C, IL2RB, USP24, LYNX1, MYH11, B3GALNT1, COL26A1, SP2, PCNX3, RBM17, SUCLA2, SEC22C, APLP2, DESI1, RCHY1, GIGYF2, SRGAP1, LSM8, ZBTB7A, PECAM1, ACTR2, ANXA1, EIF2D, TRMT61A, PTPN3, GNG11, RAB3B, VIT, MITF, UTP20, ACSL1, APH1B, SDHB, USH2A, CCL19, ZNF175, C1orf115, LDLR, JAGN1, ETNPPL, TRMT10C, BEND5, IRF9, ANTXR2, NFASC, WDR35, CCDC51, CSF3, PHOSPHO1, GPCPD1, RB1, FMNL3, INPP4A, STX6, ZNF691, TUBE1, SERPINF1, CCDC82, OSTM1, EDIL3, TMCO6, HMOX1, DNAJC11, NADSYN1, ZNF410, IL17RC, HHIPL1, KIFC3, EARS2, LANCL2, CEP131, PDGFRB, FAAP100, POLR1E, FBXO9, CHRD, CAV1, MLYCD, ADAMTS5, SLC16A13, ACSS2, ELOB, COG7, OVOL3, CHST10, MAPK8IP3, MSRB1, IMPDH2, USP38, POMC, TGIF2, CHP2, APPBP2, HSPH1, PLIN5, UBE2T, AUNIP, ERC1, SNX27, RCE1, EFCAB12, DDR2, ARID1B, DHDDS, KMT5C, NFKB1, PROS1, CCER2, FNTA, LRRK2, BICRAL, GASK1A, CCDC69, UNC45A, TRIM27, BMF, ALDH1L2, TTC12, PPP1R36, VDR, PNISR, UCK1, PAMR1, PITRM1, COL5A2, TMEM120A, CSPG4, COPZ1, CSTPP1, RABAC1, IQGAP2, LATS1, SLC25A28, VAC14, OSMR, CRMP1, ADH5, HSPA8, ARRB1, PHF1, KCTD17, PIAS2, ZNF212, SYNE1, MTX2, FARP1, KDM2B, BICDL1, ABHD5, CRTC3, MLLT6, EFHB, EXOSC2, MAFF, ITGA5, FNDC1, PDK1, PCSK4, FKBP4, PLXNA2, LARP6, FAF2, DVL1, LRFN3, CLEC16A, XPA, TMEM126A, SLC27A6, MAP3K14, MRPL20, MGME1, MCM6, KLHL25, CDON, TOPORS, ARID5B, MRC1, TNIP1, CIMIP2A, EPB41L4A, SCTR, SPARCL1, METTL25B, TIRAP, DUSP1, GNG10, MRM3, MLXIPL, GRAMD1B, C1QB, URB2, TCEANC2, ANK2, RBFOX2, ERMARD, ATN1, RPRD1A, SUCNR1, LMBRD1, UBA2, RPUSD3, PKP4, GNPTAB, STXBP1, KCNIP2, IGSF3, MKS1, PJA2, TSEN2, ANKRD2, LIAS, TCF20, RNF38, H2AJ, NCBP2AS2, MPPE1, SH3GLB2, LHPP, ZNF282, OSBPL2, CCDC61, USP40, SNX6, TMEM140, LRRC3B, POLR3E, SIPA1L2, WDR3, SH3GLB1, ERO1B, AARS2, SYNE2, ZER1, ENTPD8, ARHGEF7, CLASP1, B4GALT1, E2F4, NBAS, PRPF31, TMEM218, TMEM222, SDR39U1, CNTFR, TIMM50, PLGRKT, GLO1, TMEM100, TMEM43, SERINC1, POLR1G, KDM1A, TMOD2, XPC, CYTH1, SNX8, L3MBTL3, PPP5C, SLC30A5, CST7, NIBAN1, KPNA2, TGIF2-RAB5IF, CD200, CHN1, PSMC1, TXNDC11, CLPP, EYA3, VWF, POGLUT3, HEXD, NUDT16L1, GCHFR, IGSF22, LAMB2, RIC3, RPS27L, PTTG1IP, DLG4, WDR7, NMRK1, CSDC2, DDB2, ARHGAP24, TSPAN9, FMNL2, PRDM1, CPT2, FAM149B1, ZFP57, TTC8, ELF5, TUBGCP2, GYG2, PLD4, CERCAM, ABCA6, RRP12, PLPPR2, NUP210L, AARS1, UHRF1, TSPO, P3H4, AOX1, PLCB4, SEMA4F, GZF1, HGSNAT, CCDC174, SIM2, INPP5F, TSC1, SERINC2, PLCL2, SERPINE1, ADGRG1, NCBP3, SLF2, AXIN1, JCAD, GPN2, TMEM150A, ENO1, TRMT1L, ZNF22, HDAC4, GLUL, ZHX2, ITM2B, ZBED1, ECPAS, C1orf198, FES, ENDOD1, CITED2, PRP4K, TMED3, CYP4B1, PXDN, GNG4, DYNC1I2, PTPRZ1, PPIL1, LARGE2, SPAG9, RHBDF2, PRNP, GABBR1, MBD2, HDDC2, KLB, CEP89, ZNF34, SEMA4G, TSPYL4, ANKH, NFKBIB, DLG1, TEKT2, SP100, ADIPOR1, TBC1D12, ARID3B, CLEC14A, TPPP2, NR2F6, NDRG1, TXLNB, NDEL1, TYSND1, ZCCHC24, ADCY5, NUDC, TRMU, RABL3, LRRFIP1, EXD1, PDAP1, IFIT5, ADCY4, SH3D19, FAXC, PMF1-BGLAP, TATDN3, VWA8, IFT38, HACD4, IER3, VIM, SPIRE1, TPCN1, TRNAU1AP, R3HCC1L, SH2D4B, GTF2H5, TIAL1, RAB7A, ASCC2, METTL26, NUDT19, SLC38A6, ABHD10, CECR2, FBXO32, VOPP1, MUTYH, JMY, JAM3, UBAC1, CTNS, TXNDC5, NAA16, TSHZ2, MOGS, MFAP2, RHBDD2, SFI1, NDE1, HADHA, ROBO3, USP11, HSD11B1L, CUL4A, PSMD4, ADAP1, FBXW9, RPS17, MRPL44, LYRM2, POLH, AKAP8L, ELMOD2, TMEM63B, PHF14, ZNF174, R3HDM1, NOLC1, ARL2BP, SATB1, IDH3B, TAB1, APP, LAMA4, BORCS5, ERGIC3, GPR137B, PLAUR, RALY, GSN, CD37, PRKRIP1, FILIP1L, ADRA2A, NOSIP, CRADD, PRIM2, ADAMTS7, CDKN1A, NOL11, PSTPIP2, ZFAT, SVEP1, MYBL2, PPP6R1, GAPVD1, GALNT15, SLC37A3, SIN3B, DCP2, KANK2, EVC, UBE2J1, BMAL2, BDP1, TXLNA, EGR2, RCCD1, COG4, CNST, RAB11FIP3, FOXS1, ETV6, GTF2E2, HDGF, NFE2L1, SIGMAR1, LMTK2, SMIM19, GPX3, MAGOH, KCNMB1, KAT2B, SPART, SLC25A37, KIAA1191, ADA, CARD9, BTNL9, ATRIP, RNFT2, GATM, S100A4, NRP2, SLC22A3, UBE2R2, SNX15, ATP11B, FIG4, BLOC1S6, PNPLA7, VPS50, INTS11, TMEM205, ZC3H12C, DELE1, SPARC, RAF1, VDAC1, RARS2, C16orf86, SLC44A4, THG1L, ANKLE2, ZNF423, PRR14L, HCK, RUNDC1, RAD23B, HNRNPR, ACD, CALD1, NFATC3, FUBP3, DDX1, ACP6, IQCE, WDFY4, PGGT1B, SREK1, LRIG1, SLC4A5, TLN2, ARHGAP10, GTF2H4, QDPR, COL27A1, NDUFV1, NEURL1, FAM217A, ZBTB49, GIGYF1, DLG5, PCDH1, VPS39, CAPN2, PRKAR1A, ERP44, TRAF3IP2, GAB2, PFKL, FGF2, PTOV1, RPL8, BRD10, CALCOCO2, ARV1, OTULINL, PPA1, CTSS, STOM, RNF144A, SLC35C1, SLC35H1, ZMYND15, FAM107A, COX20, ERBB2, ASH1L, EXD3, RNF122, GRK4, REEP4, RET, ARHGDIA, ANKRD23, TRAPPC9, FADS3, MMP15, ABI1, IL34, TSNARE1, SLC25A46, C2CD2, ITGB5, LRRC1, GPATCH1, UBL7, VAV1, MOV10, ZCCHC9, SPOCK2, DND1, TRMT13, S100A2, KRTCAP2, OGFRL1, MICAL3, NPC1, RABGAP1, ANKRD27, RHOF, RHOT1, ARID5A, CHST2, MAP3K10, VAV3, NEK7, CDPF1, NUB1, UFL1, TP53INP1, EPHX2, CCDC117, ARMC6, ALDH5A1, CREB1, CNN2, TBC1D22B, SEMA7A, LAMA3, AUH, AFDN, CAP2, ITPR2, PLXNB1, NUPR1, FRY, GATB, PDE1A, SIL1, KLHDC8B, CUTC, FOSB, POMGNT1, PRKCA, NOAZFP, SNCG, ACVR1, TCOF1, SERPINB1, FAM184A, RAB8A, MROH6, DIS3, ENSA, SEC31B, EMP2, MCM7, HIBCH, NKIRAS1, SUPT6H, AP1B1, ANXA6, PKN2, NUDT16, BSDC1, HDAC2, MOCS1, UBR3, ASMTL, SSH3, PODN, WDR4, UBXN11, ZFYVE27, EIF4E3, KIRREL1, VEPH1, QKI, NUP50, CRTAP, TXNL4A, C8orf82, DDB1, PHYKPL, LARGE1, DAB2, EMP3, DYNLL2, PDE4DIP, KIN, GOLGA3, NAA35, TRPV4, STBD1, NCLN, CSNK2A2, TMEM41B, RPN2, CUEDC1, RARRES2, PSMD11, ARHGAP35, RPL29, LRRC8A, HNRNPU, NES, MECOM, GIPR, UTP6, MOB1B, HEATR6, B3GAT2, BAIAP2L1, IGHMBP2, MAN1C1, ADTRP, A1BG, SPATA2, INTS3, FLRT2, ATG2B, CORO2B, TNFRSF21

Column: 41598_2020_70527_MOESM4_ESM.xlsx-Up_in_Lori-Bakhtiari-Supplementary_file_S4_List_of_differentially_expressed_genes_across_Lori-Bakhtiari_and_Zel_sheep_breeds
Caption: to Zel. The complete list of the identified DEGs are provided in Supplementary File **S4**  Supplementary file4
Genes (113): PSMB10, RIMS3, CCDC107, IFT27, C1QTNF1, PRSS23, TRAF1, MRPL12, REX1BD, TAF3, TMEM18, ZNF358, ANGPT4, DNPH1, NDRG1, MAP1B, TMEM134, HCFC1R1, TCEA3, CHMP2A, JUNB, RXRA, WDR74, TNNC1, PEMT, AK1, PRXL2B, ASPSCR1, KCNK7, RPS28, KIAA0319L, PAGR1, SCTR, METTL26, FLNB, PACSIN3, SLC22A17, ZC3H12A, PTGES, ACP5, SAT2, DENND2A, NME9, TAC1, MVB12A, SPATA2L, STX12, SERPINE1, ZFPL1, CARS2, ENO3, EIF3D, PRG4, SOCS3, S100A5, RASGEF1B, EXOC7, MPST, MRPL24, RNF187, CDT1, COQ8A, METTL27, DHRS7B, BCL7C, LAMTOR4, DDAH2, SERTAD1, ITGB5, ADAMTS5, UPF2, MRPL52, IFI6, FLT3LG, XAB2, TMEM100, SOD3, NFATC2, TMEM160, SLC2A3, CHPF, HDAC11, ARMH1, PRR5L, NFKBIL1, CCDC167, SCUBE2, TNFRSF13B, TPM2, PSMG3, PRRX2, GPC3, RARRES2, P3H3, FHL1, HYI, MRPL54, C1R, ANPEP, S100A1, RPL28, IZUMO4, FMC1-LUC7L2, S100A4, CSF1, KLHDC4, RTF1, NUDT14, UBXN6, ACOT8, FXYD1, PDE1B, BOK

Column: 41598_2020_70527_MOESM4_ESM.xlsx-Down_in_Lori-Bakhtiari-Supplementary_file_S4_List_of_differentially_expressed_genes_across_Lori-Bakhtiari_and_Zel_sheep_breeds
Caption: to Zel. The complete list of the identified DEGs are provided in Supplementary File **S4**  Supplementary file4
Genes (183): MTOR, ATP6V1A, ALDH6A1, KDR, PJA1, ARHGEF15, TBX3, HEATR5B, ALDH1A2, HSPB8, POLDIP3, ACO1, CNDP2, HERC2, CBR4, MSN, NPNT, C1QTNF6, FRZB, HEG1, MMP15, PLA2R1, PDIA4, TBX15, TMEM259, GASK1B, GLO1, ABHD15, CRAT, SLC30A9, GLUD1, COL15A1, CDON, RNF123, ADAMTS16, AP1B1, GPR63, COL5A1, DPYD, PRMT6, NYNRIN, ARSB, SLC24A3, RNF213, LGALS12, ZC3HAV1, PRICKLE2, DCBLD1, PPCS, COL1A1, S100A8, ZFYVE26, CNTNAP1, TRIM4, CPEB4, SLC25A13, MCEE, ARHGAP31, LCN2, TMEM135, PEAR1, IVD, MCCC2, TOB1, TUBGCP3, KLHL31, PM20D1, TMEM229B, PEPD, QPCTL, PDPK1, TEX2, LPIN1, EPHB4, SORL1, TRIB3, EFR3B, MIEF1, AKAP11, PPP2R5A, CSDC2, IRF8, PPM1K, SFRP2, SHMT1, UQCRC2, NTNG1, ADAMTS7, RRS1, EHHADH, ADAMTS12, TPST2, CRYM, TGFBR2, LDLR, KERA, PPT1, TP53INP1, ACSS1, ENTPD1, GBE1, AIFM1, DLD, ENPEP, TRANK1, USP19, GOT2, CD93, LUM, CORO2B, ADAM12, CCDC9B, COL27A1, BAZ2A, OLFML1, POLR2D, CCL16, MMP2, CLPB, MBNL3, GSE1, COQ9, SRD5A3, FUNDC2, TOB2, C1orf115, TMEM182, COL6A3, MAN2A2, LNPEP, DBT, KCNK3, TMEM132E, PDHX, PRDX3, TTC38, CPXM1, RAB8A, NDUFS1, DHCR24, DPH7, CYP1B1, KLHL11, OSBPL11, SEC23A, GNS, INSIG1, CPT2, TANC1, SH2D4B, BAHCC1, SLC2A4, CREB3L1, COL5A2, SERPINF1, BMP1, FBN1, TGM2, VAV3, MLLT6, SLC5A6, S100A9, AK4, SIN3B, NSUN4, CLPTM1, POSTN, NIPSNAP1, BLTP2, ACLY, COPA, MMUT, LRATD1, MRC2, ELK4, CIDEA, SLC16A3, MLEC, PPARD, EFS, ALDH18A1, KLB, PNPLA3
